Source: Rummagene, which extracts columns of genes from supplementary tables. Genes are given as human symbols even where the study used another organism, and not in the table's order.

Genes (486): PARD3 RPS5 MAP4K4 REPS1 RPA3 KRT2 NUP88 LLGL1 VDAC3 EEF1A1 PCCA SACK1H RPS17 PPL SEC24B ITGA6 PLXNA1 ADD3 BMP2K CDKAL1 MRPS23 RPL35 NUDC RTN4 GNB1 DSG2 CDC5L FAF2 SLC25A6 RPL12 SCFD1 TOP1 SNTB2 INF2 RAB3GAP2 DIMT1 TANC1 KARS1 ACOT9 UBR4 NOP2 ZFR CLPX H1-10 GTF2I PHLDB1 YKT6 SSB CRYBG1 SRSF3 CSNK1A1 XRN1 SCRIB CDH3 YWHAQ GIT1 SMPD4 ZDHHC5 EPB41 ITGB4 MYBBP1A SPTBN1 KRT17 PUF60 CCT5 CCT2 PPFIBP1 PDLIM5 SF3B1 RAB5C CRK RBBP4 UTRN JUP PDLIM1 ANK3 NOP53 CCT6A CCT8 RPL10 NIP7 MRPS28 DLG1 VARS1 NUP107 HDLBP TPM3 TFRC NCKAP1 AHNAK MISP ATP2A2 RANGAP1 RRM2B CSNK2A1 KTN1 MYH9 EPB41L5 SRP72 NUP133 STMN1 VCP PALM2AKAP2 HSPA8 STIM1 NUMA1 TPD52L2 TUBA4A DDX6 RPL38 PRMT1 NBAS BAIAP2 MACO1 LARP1 FASN SPOUT1 NUP85 EVPL MYOF CCT7 SNAP23 FLOT1 XRCC6 PABPN1 LSG1 SSRP1 TUFM DDX24 RAB29 HLCS PURA EPHA2 TRIOBP ECI1 VCPIP1 RAB2A RFC1 UPF1 DIAPH1 TOR1AIP1 RRP8 PLEC FAM135A MTDH NUP37 KPNA6 COPB1 SLC16A1 HSPA9 UNC5B MKI67 TRIM29 KPNB1 NOL6 DLG5 PKM VIM IARS1 ABCD3 TJP1 KRT1 ARL1 RRS1 SMARCA5 EPPK1 HSPA5 RPN2 SSR4 TJP2 ACACB EIF4G1 NUP155 VCL MYL12B SLC25A11 PPP1CA RPS10 EEF2 TRA2B LSR ETF1 VAPB CDH1 ARHGAP21 PXN ERC1 CCDC47 TPR IGF2R POLDIP3 HSP90AA1 ARL8B DYNC1H1 AHNAK2 TRIP6 PKP3 COBLL1 WARS1 TXN RPL26L1 YWHAZ DDX56 AIMP1 EHBP1 RAPH1 CTTN MACF1 SEC23B AFDN EIF3A RSL1D1 AGFG1 EEF1D MCM7 MRPL49 RAB18 FLNB MET KIAA1217 DDX21 GADD45GIP1 CTNNB1 ATP5F1B AKAP8L ITPRID2 PRKDC EIF2S2 CYFIP1 DDX52 CLTC UACA CDK5RAP3 SEC16A LUZP1 KANK2 RPA1 SAFB DHX9 WDR11 CCT3 SERBP1 HNRNPUL2 ITSN1 LARS1 ATP1A1 EIF2S1 MRTFB ARF4 TRIM25 PCMT1 DDX27 PDAP1 DDX5 ST14 LBR PTPN1 NSUN2 STRAP DARS1 NSA2 HADHA GART TRAP1 RPS20 RPL19 CORO1B RPS27 NONO RRP12 EZR RACK1 FRS2 ATP2B1 ACACA RAN RPL18A LIN7C CALM1 LAMB3 NUP153 FAM91A1 CHTOP MIA2 CTNND1 MCM3 CPSF3 UGGT1 PRAG1 ATP5PO RPL7 FLNA RUVBL1 KRT7 SRPRA IGF2BP3 TLN1 NUP93 CASKIN2 IQGAP1 EPRS1 GTPBP4 HACL2 USP6NL NDUFS1 MPRIP NUMB DLST MCCC2 ALDH1A3 KLC1 VAPA MCM5 XRCC5 PLEKHA5 MECP2 STAT1 KRT10 MCM2 ABCE1 NUP214 ADD1 PDZD8 EMC1 HNRNPU KIRREL1 RPL6 LEMD3 LYAR SMC1A SRP68 KIF5B RPS11 DCD RPL4 ADAR SPTLC1 NUCLEOLIN ANXA2 MYH10 WDR5 GLYR1 RPL22 PHLDB2 RPLP2 NPM1 CAD MTHFD1 MIA3 CNOT12 NDUFA10 ALDH3A2 DDX50 TUBA1C PKP2 AIMP2 HSPA1A LSM12 PHACTR4 RPS15 NIFK PSMC1 GOLGB1 MCM4 GNL2 RPS8 NIBAN2 NAT10 EIF4B TACC1 SUPT16H LRBA SNX1 PKP4 NUFIP2 TNS3 MVP MYO1B DCTN2 ERBIN SERPINH1 TNS4 RPL31 PHB2 SEPTIN10 PDCD11 PCCB DNAJC13 NUP98 DDX31 S100A10 EPS15L1 ANKLE2 EHBP1L1 FTSJ3 KEAP1 AP2M1 TUBB CCT4 ABI1 RANBP2 STON2 EFHD2 PEAK1 RRP1B EPS15 RPL13A RPLP0 ARCN1 DTNB MAP4 TCP1 KRT9 YES1 FLOT2 SLK ERLIN1 PRPF19 COPG2 NUP205 ATP2B4 MCCC1 PC TP53BP2 VRK2 WWOX GRPEL1 DDX17 TIMM50 GRWD1 KIDINS220 EPB41L2 NUP160 SH3BP4 ATXN2L SMC3 C1QBP PKP1 PTCD3 AP2B1 MARS1 PPFIA1 ITPR3 CSDE1 PABPC1 YTHDF3 ARPC4 BRIX1 MCM6 EIF2S3 PFDN2 SEPTIN6 SLC30A1 EPB41L1 SMARCC2 CAPZA2 THRAP3 LANCL1 ESYT1 KRT19 PSMD4 GOLGA7 MGST1 MRPL4 PEX14 SEC23A SF3B3 RAB3GAP1 ATP5F1A RPL32 SEPTIN11 CTNNA1 SH3KBP1 UFL1 ACTR3 RPS7 CFL1 MRPL23 XRN2 RPL5 RAD50 HSPH1 RARS1 OSBPL8 ANXA11 ACTB
Column: media-2.xlsx-Fig_S4_A-D_MiST_analysis-protein

Genes (2308): SLC25A10 DERL1 CBX5 GLRX3 JUNB RABL3 ALDH1A1 EIF6 KDF1 RMDN3 GNAS CCDC47 ILF3 SPCS2 EIF2D RCC2 RPL5 IARS2 LSM3 SEC61B INF2 SRP9 RBM14 SCYL2 RAB29 NUP43 MRPL38 MINK1 TPX2 CISD2 H1-1 CYC1 ACTN4 BOP1 KPRP RPS24 OASL DAD1 NXT1 PNP ACTG1 ACOT7 PLVAP ADAM9 CNN2 COG1 POLR2H POP1 ITM2B IDI1 BRCC3 ACTR1A CSE1L EPB41L5 DDX3X CDC5L SNRPC CTSC RAB1A ARPC5L LTN1 RRP7A MACROH2A1 MCM5 PIP NSA2 PFDN4 MYL6 C9orf72 PRKAR1A SRP14 DSC2 BABAM2 PAFAH1B1 MRPL43 CCT4 BAG2 MARCKS SLC7A5 TIPRL TMEM209 RBFOX2 RAN NUP155 PCCA CKAP4 HSD17B8 PELP1 ADNP RAB12 NDUFS3 CHCHD3 RALB PRKCSH RRP12 UPF1 TYW1 SPAG9 TMX1 CDK5RAP3 TLE3 GNG12 CHLSN SLC39A6 NHS RPL27 BMS1 U2SURP CRYBG1 MRPL46 TPD52L2 RAB32 MRPL57 LYAR RAE1 BCCIP RHOC S100A10 VAMP7 AP2S1 OCLN FBXO11 SEPTIN2 RBM22 TACC1 TRA2A PI3 LDHB SNX6 LARS1 HNRNPUL2 WDR76 KLC1 NDEL1 LARS2 RUFY1 RAB13 DPM1 EFNB1 AHCTF1 NCAPH LCN1 TSN MRPL37 THOC6 DPY30 WASHC4 SFN OAT TOMM40 HNRNPU ATP5MK TUBB2B ZNF341 MTHFD1L TCERG1 SLC30A1 DNAJA3 ANKS1A AIMP1 PPP1R15B CLPX DDX50 CHMP4B EARS2 IDH2 POM121C JUP PDE11A NASP SNRPD1 NF2 MRPL45 SCFD1 RCN2 ST7 CEBPZ DNAJA2 SERPINE1 ACSL3 EIF3I RPL24 MCC RASSF8 ENO1 MTIF2 AP3D1 PRKAA1 BCAS3 TARDBP TIMM13 KIF5B RAB9A PYCR1 NDUFA8 WDR12 CAST EPN2 HK1 C19orf25 CAP1 RAB8A PXN DDX46 EEF1A1 NOC4L H1-0 MRPL35 FARP2 ARHGAP21 SAP30BP KIF2A TRAPPC4 S100A9 NHSL3 CTNNB1 FKBP4 PMPCA RTN4 EIF3F RRS1 FRS2 NOG MARK3 SPIN1 MYH9 RPP38 HMGCS1 UBXN4 XIAP PEAK1 AURKAIP1 FAT1 SNRNP70 CCNT2 NFXL1 ACTN1 SART3 MRTO4 IFI44L ERC2 ERLIN1 GOLGA2 SH3BP4 TRIP6 TXNDC9 SMNDC1 RPL18 SEC24C MRPL27 ATP1B3 RAB11FIP5 FAT2 ESYT2 TTC7B SRRM2 TRAPPC3 PHLDB2 NDUFB9 ERLIN2 SEL1L2 AP2B1 WDR5 EIF4A1 NIPSNAP2 PDZD11 SMU1 SDHA NHP2 PKP3 RPS3A SAMHD1 FUS MYOF POLR1C SRCAP MALSU1 KLB FLOT2 YES1 SEC24A MRPS15 CCT7 PLP2 CCDC59 VEZT PPFIA1 POLR1H ABCF2 PRDX3 POLR2M SEPTIN8 PHLDB3 SIPA1L1 DNTTIP2 KPNA6 XRCC5 PES1 RRAS ARHGAP32 ACACA MOV10 XPC DCTN2 DDX41 GRWD1 GCC2 RBBP7 MFAP1 CDSN STIM2 RPL39 TOR1AIP2 DYRK1A ATP2B4 NIBAN2 VAPB DNAJA1 GORASP2 DDX31 ACTB STK3 IFIT5 ANKRD17 YBX1 CNN3 MKI67 SF3B3 HP1BP3 CAMSAP2 FHL1 PRMT5 MRPL50 HEXIM1 YLPM1 TMOD3 DYNLL1 RPS28 NUMBL CLDND1 STIP1 USP10 G3BP1 GOSR1 PALS1 RPL29 EXOSC2 NOP53 PDE8A DHX9 RPSA NBN SH3GL1 SPRR1B RAB5C UTP3 PABPC1 ITCH SKP1 HSPA8 ACTC1 HNRNPA3 TSG101 DBNL ECHS1 TPM1 ABHD14B RAB14 FTSJ3 NUP62 LSM14B ERAL1 SSRP1 MAP2K3 USP15 EMC10 SDC1 SMC1A PRPF31 ALYREF CFL1 HOMER3 MRPS18B WDR48 CNNM3 NDUFB4 PSMC6 ZC3H18 RPL7 CRIP2 TFG SLC30A7 CD40 TBL1XR1 GIGYF2 LIG3 EMC2 BUD13 MRPL44 FYTTD1 CCAR2 SMARCAL1 SLC6A15 RPS7 RUVBL1 NANS NSRP1 RRAGD EHD2 ALDOA ARHGEF16 LDHA BCKDHA GNAI1 DRG1 SMAP1 KIF13A CTCF TAB2 PPP1R13L NEB STAM CSNK1A1 BLMH HGS UBE2D3 H1-5 PRPF38A RPS3 RPL15 DHX37 EEF1G SRP68 FOXK1 HSD17B4 ACSF3 DCTN1 HSDL2 SHC1 SHROOM3 ARF3 ZC3H14 PLXNA1 MVB12A KIF22 C1orf226 CCDC88A CNPY2 ABT1 MRPS30 PGAM5 LIMS1 KHSRP ZYX AK2 TJP2 STK25 POTEJ CDCP1 PRRC1 NSFL1C ME2 FARSA RPLP2 CDC42BPA RAVER2 AZGP1 DDX17 ZNF281 S100A7 LAMTOR1 PYCR2 IGF1R KDM1A RAI1 ZNF787 PPP1CB TGFBI PTK7 ORC5 PFDN6 SART1 MRPL16 COX5B DUT RAC2 TRAPPC10 CEBPB ZC3HAV1 HNRNPH2 PABPN1 DAP3 HSD17B10 HSPB1 PLEK2 NACA NDUFV2 RIOX2 ACBD5 TJAP1 NCBP2 GEMIN5 ATG2B SUPT16H PRPF4 APBB2 PTPN13 ISCU H2AC20 RDX EIF2S1 SEC16A RNPS1 MARK2 MCRIP1 NUDT5 MRPS6 RPL19 LIN7C DHRS7B DIABLO SERPINB5 NOTCH2 SEC23B LRBA TJP1 ISG15 CMPK1 ABCD3 IMMT CLPB DIMT1 CRK SLITRK4 MRPL11 MRE11 SRP72 COX4I1 GRN GPATCH4 NOC3L SVIL ADRM1 DRG2 MED1 TFCP2 ITGA2 PATJ EXOSC9 GAB1 CTIF RBM25 PPP6R3 COTL1 VDAC1 CPSF2 WDR77 RAP2B CPNE1 HNRNPM UNG TRMT1L ZNF579 CABIN1 ERP29 NKRF EFTUD2 WDR11 TNS4 RPLP0 NUBP2 PRPF3 TP53BP1 SRPRB TOP1 RICTOR OTUB1 ILF2 ERBB2 MAP4 DBT VDAC2 RPL30 TP53BP2 MTDH ABCF1 ADD1 CD109 RPL3 TECR COPA KIDINS220 PTCD3 RPS21 RANGAP1 CNOT3 PIK3R4 MRPL24 AKAP13 GGCT WDR20 NUP107 RPRD1A IARS1 CASK MRPS11 GNAI2 COBLL1 RPS25 GSDME VAMP2 FAM91A1 SLC3A2 PAG1 COX5A HNRNPL CORO1B NDUFA5 YKT6 SLC67A1 FARP1 UGT8 SUB1 CSRP1 TAB1 STEEP1 ATP5F1B ATP1A1 C11orf98 RHOA PLCH2 SLC20A1 OSGEPL1 CCDC86 LRRC59 RTKN MRPS21 CAMK2D RPRD1B UBR5 MEAK7 TRIM28 VMA21 BRIX1 THSD1 GALNT2 HLA-C PSMC2 OCIAD2 RRP1B TXNIP YARS2 SYT7 UBA1 PDIA3 GRPEL1 UCHL1 PNISR SPTBN1 ZC3HC1 RPL36A ARF6 SMPD4 ARID1B TRIM25 RPL10 MYO1E FGD6 USP17L3 PPP2CB KPNA1 MIA3 USO1 SMARCE1 RNF40 IDH3B NFKB1 APOBEC3C GAR1 LRCH1 MCM4 RABL6 TRPC5 FLNB KDELR2 GPI C1orf116 METTL8 EIF4E RPS15 EEFSEC NPM3 RAVER1 SNRPB HSP90AB1 BLM RARS1 SLC9A1 PSMD13 CBR3 EIF3K SLC35E1 DECR1 NBAS UBE2G2 RPS14 ASNS KBTBD3 KTN1 KARS1 CELSR3 LSM12 ALDH2 STAT3 RBM8A BCAR1 FAU RPL32 GRSF1 CNST RBM28 CCDC85C PI4KA S100A11 MRPS22 CBR1 UBAP2L TFAM VPS45 PTK2 TOR1AIP1 MRPL4 FOSL2 DDX24 ACTR3 NUP160 WDR1 CSTF2 RAB3D RPS11 ANXA7 SF3B4 IDH3G SFXN1 TSC22D1 CHP1 CARMIL1 PALM2AKAP2 CYB5B ARHGEF7 DDX6 GIT1 RPA1 PECR PHB2 CSMD3 TNS3 CCT5 PRDX2 SCD CNBP PKP4 LUC7L2 SUCLA2 TKT STAU1 UFD1 NUP50 PRKCI PPIB PRKACA PSMA7 MICU1 NIFK PPFIBP1 CD44 SLK ACSL4 BSG OSBPL11 PDIA4 AIMP2 DDX5 PSME3 GOLGB1 VCP ACAT1 MMAB DAB2IP MTAP RASAL2 RPS5 PTPRF UFL1 ITGA6 RPL34 PSMD6 MRPS10 S100A14 ABCE1 KNL1 ATP5PB YY1 BASP1 NDUFAF2 EHD4 HSPH1 MRPS31 NAP1L4 RAB34 TRIP12 YWHAE SUPV3L1 PIK3CG MTG1 RPL14 MGST1 GPNMB C2CD2 HIC2 CTSB MRPL14 SWAP70 NCK1 RAB5A MRPL41 SFPQ GART EIF2S2 PLEKHA5 NF1 PRDX5 CEPT1 CD2AP NUP37 AIFM1 RNMT ARPC3 MFN1 SET RPL26 LUC7L3 SNRPF SETD7 ACOT8 MAVS KHDRBS1 WAC PRKAG1 TSR1 PFN1 GIPC1 STT3B BCLAF1 CCNK MRPS14 KIF11 PDHX CNP CPSF7 HSPE1 SF3B6 METTL17 CPSF1 CBX3 TFPI2 TUBB1 RRM2B CBX4 PPP2R2A MCM6 MRPS9 SAR1A TOR4A VTA1 DDX21 RASA3 EXOSC6 RPS26 RACK1 RAB1B RHEB IRS2 EPB41 AFG3L2 EMC8 ZDHHC8 MRPS34 HNRNPDL PRPF6 MRPL15 KIRREL1 MAGOH TAOK3 DNAJB12 PGRMC2 RPS17 LSG1 MRPS16 SND1 VBP1 SEC24B MRPL23 ACTR2 UFSP2 NUP93 NMNAT1 NUFIP2 GTF2F2 IRF3 SEPTIN11 PBRM1 SPTLC1 MBD2 NPM1 C8orf33 RANBP2 YTHDF1 P4HA1 GSTO1 CRYBG3 ITGB1 DSC3 IK PREB NEMP1 PSMB6 MAP4K4 KMT2A H2BC12 TRAPPC2 GNB2 DHCR7 SF1 LARP1 LMNA CSNK2A1 MRPL32 MSN DYNC1H1 POLR2E CHTOP ASCC3 RBM39 CAPZA2 PON2 NSDHL ATXN2 ANAPC4 SEC63 THBS1 SNAP23 STX5 AP3B1 TPI1 ZW10 RALGAPB RPS15A MPZL1 ANKRD22 NOM1 CSTF3 PEX14 CAPG DDX51 JPH1 AKAP12 CNNM4 RPS9 ANKRD50 RBM26 CDH3 MYO6 IGF2BP3 RANBP9 PDLIM4 MRPS35 PCMT1 DVL2 EPHA2 PPIE RPA3 MAPKAP1 NOL8 EPS15 LSM2 CPSF3 MRPL53 TUBB4B NUMB PSMA2 TUBA1A NDUFA9 HSBP1 CAV1 PHACTR4 NPEPL1 PFKP DDB1 CDK9 CYFIP1 STBD1 HEATR1 RBBP5 MYL12B EEF1E1 H1-3 GIMAP8 EEF1B2 TANC1 OGA SRSF7 MACF1 PHLDB1 SEC23A UBAC2 MRPL49 RPTOR ZBTB43 SCO1 LSR LRRC1 CCDC50 NOL10 RFC1 UQCRFS1 AHNAK2 BAG3 ANXA2 SNRPB2 TUBA1C CLNS1A PCF11 RDH13 TRAP1 GADD45GIP1 GTF3C1 TBC1D2 RALGAPA1 LMAN1 MARS1 KEAP1 STEAP3 NUCB2 CSNK1G1 EMD YWHAQ KPNB1 SERBP1 TMED10 NUP153 ACBD3 RIOX1 MRPL21 NIPSNAP3A NDRG1 NHSL1 GNL2 NUP35 ERH PTBP3 XRN2 YTHDC2 CKB EHBP1L1 KANK2 LAMA3 PRKAB1 PRRC2C PRADC1 ELOVL1 ZNF638 G3BP2 CAPZA3 ITGB4 DYNLRB1 METAP1D PSMB2 PSMC5 PSMC1 HADHA KRR1 LDLR UPP1 RUVBL2 H2AZ1 USP54 GOLGA3 OSBPL9 LAS1L EEF2 FAM135A AP3S1 RAB25 H2AX MRPL40 SRGAP2 HDAC1 RFLNB KIAA1671 MRPS27 NIBAN1 SNU13 RBBP4 TCP1 HYOU1 HELZ2 EPS8L2 CHD8 MECP2 CS STK39 EIF2AK3 CTBP2 TUBAL3 VAMP8 RCN1 CTNND1 ATP5PO CAVIN1 BMP2K ALDH18A1 ACAA1 SLC25A12 ASPH MFGE8 PPP1CC ATP5F1C MACO1 DKC1 RPL13A DNAJC9 RPL4 DDX56 XPOT CALML5 PURB YWHAH EIF2AK2 H1-10 SQSTM1 LYRM7 DCP1B DDRGK1 MYBBP1A HNRNPK MRPL10 RASSF7 NAP1L1 SP1 NAMPT GNA13 MCM2 MRPL58 NAT10 LRRFIP1 CPT1A PDZD8 NUCB1 KIF16B LANCL1 RPS12 MPRIP NDUFS7 DCAF13 LGALS3BP NOP16 MRPL2 HNRNPAB DHCR24 RTRAF STRBP CTNNA2 PC MTA1 LARP7 STIM1 SEPTIN9 PARVA DLD SLIRP YPEL5 STOML2 DNASE2 HBS1L RBM27 DDX1 SEPTIN6 DSG2 PRPF40A DHX30 THOC1 USP7 MTHFD1 PURA ZNF143 CLCC1 CLGN CCT2 RNF169 MRPS7 ARF4 MUS81 WASHC2A STON2 TUBA4A RPS4X OSBPL8 NCKAP1 RRP9 ACACB STX18 MRPL34 DDX27 ATP6AP1 IPO9 MT-ATP6 NHERF2 CDC23 AHCY NCOR2 GRAMD1C ZCCHC8 RAB3GAP1 MAGT1 ARHGEF2 PHF3 RAP2A CAMK2G YWHAB TANC2 AHNAK HMGA2 SSBP1 MSH2 LAMC1 PFKL TFRC TLN1 C1orf35 ITPRID2 H1-4 TM9SF3 SEPTIN10 EIF4B MYO1D HSPA9 RAB21 DCBLD2 PSPC1 COLGALT1 CEP85 DNAJB11 FAM120A PARD3 RPS23 SDAD1 APMAP ACTR10 NDUFV1 NUP205 ELAC2 IGF2BP2 CAPZB VCPIP1 PBXIP1 MSH3 HNRNPA0 PKM PCCB EIF4H PRDX6 GRAMD1A RAB38 SIN3A AKAP8 EFHD2 HNRNPLL SNW1 APPL2 PSMD1 PABPC4 TRMT5 CHD4 SULF2 MRPL28 EEF1D BDH1 PKP1 EXOSC3 HNRNPA1 SEPTIN7 NDUFS2 NOP58 PPP6C UQCRC1 SNX8 DDX19A NME2 MAPRE1 BAIAP2L1 EPRS1 TEX10 RCL1 XRCC1 EBP GOLGA5 PRDX4 EIF3A TSLIG3A PCNA SLC33A1 MRPS12 MEAF6 PSMC4 SMARCC1 DDX42 FOXJ3 RPL12 CMTR1 HK2 MISP RRBP1 SLC75A1 ACOT9 ECI1 SPRR2E SPATS2L ERC1 EMC3 SHMT2 PLEKHN1 ERP44 PLOD3 RPS19BP1 SACK1H HSPA2 TUFM RPN2 ARL8B NOL6 POLR2C BRD4 EIF3G SH3KBP1 NPLOC4 NEK9 LSM8 PIGU NIPBL WDR33 PTPN1 PUF60 DSC1 EIF3J KIFAP3 STAM2 EIF4G1 UTP14A SNRPA1 RBM17 MRPL54 JPT2 SLC25A5 PLEKHG3 TACO1 SRSF6 DDX55 MS4A10 RPP30 RPS16 SMARCD2 RPS27L BLVRA PRMT1 WBP11 S100A16 FN1 PAICS ADCY9 KPNA4 DHX36 CDC42 MCCC1 PNN HSP90B1 DHX15 CNNM2 NHERF1 PGAM1 RAB10 HSP90AA1 TLCD1 ARG1 PAK1IP1 MICU2 NDUFS8 NOTCH1 RPL23A MRPS18C DIAPH1 GSTK1 VCL SLC1A5 WDR26 LEMD3 SACK1G HADHB RPS13 SLC39A10 RPL37A NUDCD1 CDCA3 EWSR1 PPP4C VIM DDX20 YTHDF3 PYGB MATR3 PPA2 MRPL17 BAIAP2 SF3B2 ZNF316 LGALS8 ATXN2L FIP1L1 JPT1 PRKDC IMPDH2 NUCLEOLIN CASKIN2 GNL3 PTPN2 TWF1 NUP98 GAPVD1 NUP58 SPTAN1 FKBP5 FNDC3A RPL28 EPB41L2 NUDC NCBP3 SP3 TBPL1 TRIOBP IFI35 ALMS1 FAM47B DDX18 TUBB6 RHOT2 LRPPRC DAZAP1 CAD CALD1 CDH1 COPG2 PSAP UACA SENP3 FABP5 CAPN2 DDX10 RAB6A SLC38A2 SDF2 MAPK1IP1L SMARCC2 CSTF1 PDLIM5 LZTS2 MCM3 EXOSC1 PSMA6 SNRPA ATP6V1F DOP1B RBM33 PSMB3 VARS2 GLS ZBTB14 USP6NL FLOT1 DEK RAB5B RACGAP1 HAX1 WLS MIS18A MESD ATL3 HYCC1 FCHO2 CDS2 SRSF1 EZR PIP4K2A ERAP1 HSPA1A UBAP2 KANK1 SCFD2 ARPIN MET CPSF6 ERCC6 COIL FLII TRMT10C SRRT YAP1 PALS2 PA2G4 RAPH1 SLC25A22 PPA1 CSDE1 CASP14 AGPS UBLCP1 IGF2R ITSN1 ROCK1 TUBG1 ZFR ATP2B1 SRC MAP2K1 SUCLG1 TGM1 FAM187A S100A6 PPL RPS18 LAMC2 TOMM22 MRPL39 WWOX TOPORS ELOB DCAF7 SLC16A3 PLOD1 ELAVL1 ALDH4A1 MRPL48 NCBP1 CDA MX1 CTSZ RPL27A SNTB2 SDCBP PIGT RAPGEF6 MAPK1 EIF3L PIGK BAZ1B NFS1 GOSR2 SERPINH1 PSMD2 LAMP1 DDX54 RAB11A RINT1 NOLC1 RPL26L1 CHAMP1 ECH1 ELOC NUP133 SLC4A7 ROBO2 KIF1C PUM3 TULP4 FBL DNM1L CTPS1 PFDN1 NDFIP1 HNRNPC DPP9 LAMA5 SNX2 YY2 ALG5 HAL PTMA PSMD4 ITGA3 PSMD5 BUB3 SSB HACD3 HNRNPUL1 ZNF326 PMPCB ARCN1 MRPS25 PARP1 UBE2N ASB18 RRP1 FASTKD5 CLINT1 MRTFB PICALM SMC2 WARS1 TYSND1 ZFYVE9 ESYT1 RPS19 OGDH HLCS FAM76B SNTA1 MTREX MAOA SLC25A1 PSMC3 H3-7 AP2M1 RPS6KA1 TMED9 CALR RAB18 C7 CALM1 CAPRIN1 ABCB7 RAB3GAP2 SSR1 HERC5 NIP7 RPLP1 ABLIM1 EHBP1 DSG3 TPR ZDHHC5 RTN3 FLNA CREBRF PSMD11 CTNNAL1 MEPCE SNX1 HSPD1 RPF2 COPB1 TEX2 LENG1 ATP2A2 DDX47 USP39 NONO SMARCB1 PHB1 SLC25A6 KLF3 FXR2 ATP5PD CCT6A FXR1 ZNF385A IVD SF3A1 TAGLN2 CKAP5 ARL1 PUS1 SAFB2 SLC6A8 S100A8 FASN VRK2 MYO1B DLST SBSN CENPV PFDN2 EXOSC5 SEL1L MRPS17 SIPA1L3 IQGAP1 GOT2 MRPL3 EMG1 DLG5 POLR2A RPL8 SKIC8 USP34 HSPA5 DARS1 SARNP MAIP1 AHDC1 RPS2 SH3PXD2B SLC39A7 RAD50 MYH10 OPA1 EPPK1 INTS4 SEC61A1 IRAK2 EVPL ELP1 PNPLA6 SEC13 TNIP1 ATP1A2 TBC1D8 SELENOI KPNA3 DCD XRN1 GOLGA7 UBE2M ATP5F1D STC2 MRPL51 DARS2 PPP1CA COASY DHX29 EFR3A ESRP1 PRPF8 HDAC2 PSMD12 HNRNPR PIP4K2C RPL6 DNAJC13 FUBP3 LLPH MT2A WTAP MCM7 CCT8 TAF6 ASAP1 XRCC6 PPP1R9B POLRMT ZC3H15 TIMM44 NOL9 DCUN1D1 SLTM STK38 AAK1 HM13 NKIRAS2 H1-2 ITSN2 HCFC1 UNC45A VPS28 PKP2 MRPL22 LYPLAL1 EIF4A3 TARS2 KIAA1217 GLYR1 HACL2 FHL2 HIGD1A SRSF10 MYO18A GNAI3 ETF1 CHERP ECI2 PCBP2 NUDT21 RPL31 ST14 PLIN3 MAP1B THOC2 MRPL19 CPNE3 RPL35A ZNF512 RPL10A CTTN ZNF207 CARS2 ELOVL5 GFPT1 SURF4 PITPNM1 DSTN GNB1 CDKAL1 CLMN MRPL1 DIS3 TBL2 EPS15L1 MAP7D1 DDX39A APC OSTC PANX1 RSPRY1 YWHAG ELOA ATP5F1A SNRNP40 ARPC1B EDF1 PDIA6 RANBP1 NECAP2 EXOSC10 TIMM50 STX8 CAPZA1 FKBP2 SMARCA5 SAP18 NUP88 TUBB3 PRAG1 TUBB EMC1 DVL1 GTF2H2 SURF6 LMTK2 NXF1 KRI1 ANK3 SLC2A1 GALNT3 OGT SENP1 GPRIN1 OSBPL3 DBN1 BMP15 CHD3 AGFG1 BRK1 SLC25A11 RBM34 EMC4 CTNNA1 LYN CCNT1 NMI PLRG1 NOP56 DHTKD1 VASP ARL13B XPR1 CDC73 VANGL1 DNAJC11 ARFGAP2 AKAP1 PPP1R10 CDC27 POLDIP3 PTBP1 MRPS23 CD59 ERBIN RTCB WARS2 LPP WASF2 SPOUT1 TRA2B CYLD MIF HLA-A GTF3C3 SYNJ1 MRPL47 SPATA2 PSMD7 SF3A3 TTC7A DNAJC10 RRP8 TXNL1 TGM3 RPL38 KLRG2 RNGTT STXBP3 DDR1 CUL5 HNRNPH1 SSR3 PDLIM1 RRAS2 PACSIN3 THBD GOT1 NUP214 HSD17B12 PLD3 NECTIN2 RAB6D MRPL20 PFKM UBR4 HAGH SCRIB MRPS2 SEH1L ACLY IL6ST PCBP1 SF3B1 RPL22 VARS1 TMEM131 NOA1 RALBP1 CNOT12 POLR1E NSUN2 MPDU1 SLC12A2 MDH2 SYNCRIP ITPR2 ANKHD1 GAPDH FOSL1 EPB41L4B ITPR3 EXOSC4 MIA2 SCAF11 HNRNPF CCNC HMOX2 SCNN1G PPIL4 AP3M1 NFYA VPS35 AGRN SQOR PLEKHA1 DSG1 DTNB RPL23 DDOST DPF2 EMC7 APRT TPM3 TMCO1 ACTL6A SNRPE PPP2R1A RPL11 AP2A1 PSMD3 FAF2 MFN2 TXNDC5 GTF3C4 PAK4 PTDSS1 MCU ANXA11 EIF5A STOM SOAT1 SRPRA TRPM7 DAAM1 BCAS2 LAT2 ARSK RHOG LIMA1 SFXN3 MRPL13 SMC5 GDF15 ASS1 RAB11FIP1 EEA1 LGALS1 FKBP10 EXOSC7 AUP1 OTUD4 PDK3 ALDH3A2 CSNK2B CCDC137 ARHGDIA TCOF1 PHF5A YME1L1 EIF4G2 PTPN12 UQCRH NUSAP1 TMPO RPL7A PDHA1 DLAT RBMX UQCRC2 PPIH CANX RPA2 NUP54 RPL36 RPL7L1 DOCK9 GTF2I ANXA1 UNC5B RBM15 CCT3 RAB2A USH2A FARSB DMD CDC20 MARVELD2 POLDIP2 REPS1 CLP1 ACO2 HPSE PTGES3 PWP1 PHF6 SLC25A3 RCC1 HBE1 MIDEAS LMNB1 ADIRF DST HOMER1 TRIP11 TMSB10 NUMA1 DLG1 SRSF5 TPM4 HSPA4 PDCD11 KPLCE NOL7 CALU ARPC2 HNRNPD DDX52 PLEC MGST3 UTP15 C1QBP SLC25A4 KIF14 RBM19 WDR82 HDLBP EHD1 PYCR3 RAB7A RRP36 LLGL1 ADAR PHYH MCAT COPE EIF3B EIF2S3 RPL13 GTF2A1 CNOT1 ARFGAP1 MPP7 COL17A1 ERO1A EPB41L1 ODR4 DDX23 NDUFS1 PPP1R18 PARP4 SSR4 EIF3CL MTA2 SRSF9 ABRAXAS2 PCK2 RPL35 AHCYL1 PFDN5 PHGDH SHTN1 VDAC3 LUZP1 PAK2 SEC23IP NUBPL SDHB UGGT1 SEC22B YBX3 LAMTOR3 MT-CO2 LAD1 FMNL3 U2AF1 ADD3 EPCAM ABI1 GRPEL2 P4HB RPL17 PSMD14 MCMBP EGFR RSL1D1 RRP15 ABCC1 GTPBP4 COX7A2 PRPF19 RPS27 GOPC EIF2A CCAR1 H2BC11 NOP2 STAT2 EIF3M SUGT1 EIF5B STMN1 EIF4E2 STRAP RAD21 SPTBN5 LAMB3 FHL3 SMAD5 SAFB LONP1 POLR2B CLIC1 KPNA2 EIF5 PRKAR2A AAR2 FH HLA-B DVL3 TMEM33 RPP40 CLTC CCDC88C SMC3 PPAN CDK5RAP1 LASP1 YWHAZ NGDN MAP7 PDLIM7 NUP85 CAND1 HMGA1 SELENOF DNAJB1 LRPAP1 GARS1 REXO4 AKAP8L ACTBL2 ZFP91 ALDH1A3 COXFA4 UTRN MOB2 CLPP ETFA GLUD1 SPECC1 PRSS3 SNRPD3 TRIM29 RALY RPL18A EIF3D SLC25A13 RPS10 FRG1 BANF1 MRPS5 KGD4 RPS6 QARS1 TNFRSF8 SRSF3 ARF5 MVP ATAD3B PHAX ANKLE2 RRM2 PKN2 LBR STT3A STAT1 POF1B U2AF2 NIPSNAP1 SACK1B TARS1 VAPA GANAB MRPL9 HNRNPA2B1 MYO1C PLOD2 SLC16A1 VPS37B RPS8 SF3A2 GMPS TRAPPC9 GPRC5A EBNA1BP2 RPN1 UXT DDX60 COPB2 THRAP3 PTPN11 WRN SNRNP200 EXOC3 DSP EIF3E DNTTIP1 RAI14 RPS20 NDUFA10 SARS2 AFDN S100A2 DDX39B NUP188 H6PD RPL21 CDK11B PML MCCC2 TUBB4A ARPC4 KIF23 SNAP29 DOCK6 NAA10 LRRC7 CORO1C WASHC5 SMCR8 MRPL12 MRPS26 CNOT9 LYPLA2 MRPS28 CHID1 ETFB CEP89 SORD SMC4 DENND4C HNRNPH3 SNRPD2 WDR44 PDAP1 AHSA1 SMARCA4
Column: media-2.xlsx-Fig_S4_E-F_SAINT_analysis-PreyGene; media-2.xlsx-Fig_S4_E-F_SAINT_analysis-Gene_Names_primary

Paper: PMC13684474 (part 1 of 2)
